Paper: PMC3593944
Gene lists read by software from the paper's tables and supplementary files (Rummagene). Names were converted to human gene symbols, whatever the organism studied; row order is not kept.

Column: v1.xml-Table_1-MammalianChannel
Genes (9): TRPA1, TRPC1, TRPC3, TRPC4, TRPC5, TRPC7, TRPM5, TRPM8, TRPV1
